Gene lists read by software from the paper's tables and supplementary files (Rummagene). Names were converted to human gene symbols, whatever the organism studied; row order is not kept.

Genes (7): IL1A, CLCF1, OSM, INHA, TGFB1, IL6, IL11
Column: cancers-12-01605.nxml--Tissue
Caption: and tumor gene expression were analyzed for correlation, and the results are shown in **Table 4**  Tumor Gene Expression and Associations with Body Composition and Overall SurvivalSKMVATSCATGeneIL6IL11INHAOSMIL1ATGFB1CLCF1

Paper: PMC7352265
